Gene lists read by software from the paper's tables and supplementary files (Rummagene). Names were converted to human gene symbols, whatever the organism studied; row order is not kept.

Genes (21): A2M, ALB, APCS, APOA1, APOA4, APOC2, APOC3, APOE, C1R, C4BPA, C8A, C9, CD5L, CFHR1, CLU, CPS1, FLG2, SBSN, SERPINA1, SERPINC1, VTN
Column: ijms-23-02076.nxml--Gene_Symbol
Caption: protein spots in both types of the proteome. After software analysis, 24 protein spots (**Table 1**)  Different abundance of proteins identified by mass spectrometry in EC compared to the abundance in control serumC1RSERPINA1A2MCLUSERPINC1APOC2APOC3APCSAPOEALBC9C8AFLG2SBSNAPOA4VTNCFHR1APOA1CPS1CD5LC4BPA

Paper: PMC8880426
